Gene lists read by software from the paper's tables and supplementary files (Rummagene). Names were converted to human gene symbols, whatever the organism studied; row order is not kept.

Genes (9): APOC1 APOC2 APOC3 CRP HRG KRT2 KRT9 LBP LRG1
Column: main.nxml--Gene_symbol
Caption: expected difference between outcomes consistent with this pathway taking into account p value alone (**Table 2**)  Protein idenfied from the acute phase response. Table includes acute phase response proteins identifed in investigation with expected change of direction with activation of the acute phase response. P value indicates significant difference between < 14 mo and > 18 mo survival patient groupsCRPLBPF2HPXVWFCPPLGITIH4APCSC2SerpinA3C5SerpinFFGASerpinD1C4BPA2MAGTC3C9AHSGTTRApoHApoA2AMBPHRG

Genes (20): A2M AGT AHSG AMBP APCS C2 C3 C5 C9 CP CRP F2 FGA HPX HRG ITIH4 LBP PLG TTR VWF
Column: main.nxml--Protein_gene_symbol

Paper: PMC4563120
